Gene lists read by software from the paper's tables and supplementary files (Rummagene). Names were converted to human gene symbols, whatever the organism studied; row order is not kept.

Genes (7): PSMC4 PSMD12 PSMD14 PSMD3 PSMD8 PSMD13 PSMD11
Column: main.nxml--Description
Caption: and D-glutamate metabolism. And the proteins involved in the two pathways were listed in **Table 1**  List of differentially expressed proteins in two most significantly enriched pathway26S proteasome AAA-ATPase subunit RPT1PSMD3PSMC4PSMD11PSMD13PSMD12PSMD14PSMD8Glutaminase kidney isoform, mitochondrialDKFZp686O15119

Paper: PMC10194169
